Paper: PMC10042869
Gene lists read by software from the paper's tables and supplementary files (Rummagene). Names were converted to human gene symbols, whatever the organism studied; row order is not kept.

Column: 41467_2023_37340_MOESM14_ESM.xlsx-Fig_S3a-CCNE2
Genes (35): AURKA, AURKB, CCNA2, CCNB1, CCNB2, CCND1, CCND3, CCNE1, CDC20, CDC25A, CDC25B, CDC25C, CDCA8, CDK2, CDK4, CDK6, CDKN1A, CDKN1B, CDKN2A, CDKN2B, CDKN2C, CDKN3, E2F1, EGFR, IFT74, MKI67, MYC, PCNA, PLK1, RB1, RBL1, RBL2, TP53, TPX2, YAP1
